Paper: PMC10104878 (part 53 of 99)
Source: Rummagene, which extracts columns of genes from supplementary tables. Genes are given as human symbols even where the study used another organism, and not in the table's order.

Column: 41419_2023_5788_MOESM3_ESM.txt--Unnamed_260
Caption: on five independent GBM expression datasets for all the human TFs [33] (Supplementary Table **S2**)  Supplementary Table S2
Genes (513): ZKSCAN7 PPP1R12A PDZD4 RNF6 HS3ST5 DPPA5 SARM1 AFF2 MPDU1 CFL1 CYP2A6 XPO7 ATP6V1B1 FBXO2 SRPRA SPMAP2 DUSP26 FASTKD4 ZFP64 SSTR3 RHAG NFIL3 WNT6 ATP6V0A2 LCE1E FANCE GJA8 POLR1B SPTLC1 ALDOC FERMT2 SNW1 IER3 ZNF721 PIMREG CSF1 ETF1 CILP DCLK1 COL4A2 GALNT1 TRIM61 CHIC1 TRABD GNS RAB38 WNT1 ZNF99 NOX1 NOP56 MECP2 ZNF426 PHOX2A SLC11A2 C5orf22 NMI FOXP2 XPNPEP2 TBC1D9 SHOX2 TMCO2 FGF11 IFNA21 KHSRP NUP43 LACRT TOMM20 WAC GH2 CEACAM5 CRYGC UCHL5 CACNA1A ATOH7 DRC7 CD22 MYO16 ZCCHC18 NUMA1 NUCKS1 TMEM248 NCR2 UBTD1 KRT5 PVR ANKRD23 PRPF40A RNF103 ECE1 UPK3B PSPN JAG2 EYA4 CYSTM1 PCBP1 CA1 KCNE1 ZC4H2 PSMD4 HHLA1 RPAP2 ISG20 RIPK4 TRPM5 CTU2 PRAMEF10 MYO9A RNASET2 HPCAL4 BMPR2 IL15RA OXCT2 EFHD2 MAN2C1 FAM174C SERPINA2 MOB3A SLC25A43 SHANK1 DMWD SUFU AAAS CYB561A3 ARID1A NAA10 KLF15 EDA IVNS1ABP C21orf58 TMEM186 ANKRD33 PCDHGA9 CAD ADSS1 RPAIN CAMSAP2 EMSY JAK1 WWTR1 PRX HOXB7 ZNF540 YAF2 CHRNB3 NR1H2 DNAJC12 ARHGEF39 CISH UBN1 TRIM14 CDKAL1 DDX1 TEX13B ENO1 FMNL1 TTLL1 PNPLA2 TRMT10C SEC61A1 POMC ZNF566 VSIR GYS1 RASSF8 SIT1 ACP2 ZNHIT2 FKBP8 TRA2A NRTN TJAP1 HNRNPUL1 PKD2L2 SCN7A CHRNA2 RAE1 IRF4 YY1 LRRC45 HOXC8 PIAS1 RAI1 PLOD1 NR5A1 CDC5L GSTO1 CNKSR2 NUP54 KCNH1 RLIG1 BUB1 RIGI MYBL1 ZNF24 EDRF1 RRP15 TSBP1 TPM1 DNAH1 ZNF680 PRSS33 FAM110B CLEC4D APOA5 FAIM2 BSDC1 ANKRD12 TACSTD2 RBM17 ANGPT4 TMPRSS4 CUL4A KRT33A CHKA GRIN1 SLC23A3 C20orf144 PKMYT1 MTSS1 CUL7 CSRP2 PROK2 PRKACA SCNN1A LPAR6 HSP90B1 FBXL18 OR2J3 LRRC14 DNASE1L1 OIP5 GRSF1 PIGR RNF43 HROB TCL1B RIPK2 CCND2 DEDD GMFG ZNF805 ATAT1 NEBL CTTN MPV17L GAST BDKRB1 PAX2 MGAT3 PSIP1 ITGB1BP2 CABP2 PPP2R2C DNASE1 TMEM132A GLT1D1 RAX PSME3IP1 TNF TIGD2 GNG4 MTBP RABL6 CHRM2 OSTC RIMS4 GPHN SARDH FMNL3 BRAP RRAGD INPP1 ZFAND6 PRPF8 DBF4B PLAAT2 ALDOB ANKS1B ATP6V1B2 HAAO GPM6A KIF3C GRK5 CDKN2B AMBP ZFHX2 RIOK1 ANKRD27 POMK PRR35 HEATR5B DLG3 MBTPS2 PTER SLC25A47 RAP2A PEG3 RAB3A PLEKHF2 VKORC1 STX18 MYH14 RNF19B DISP3 MLXIPL PTGER1 SMUG1 MAGI1 SLC7A4 C1D RLBP1 AAR2 GRN USP1 RARA POLE CHRNA4 CNOT12 TBCC GGTLC1 DNTT DEPDC1B MAPK7 PSG3 CEACAM4 MAT2A TMPRSS2 MAN2A2 TREM1 RAD52 BGN AGBL5 UPF1 SCTR KIF5C CD69 F2 AAMP SUCLA2 HUS1B KEL TUBD1 CREB1 ADGRE2 MAP2K7 TARS2 SHFL HNRNPC PRSS22 MTHFSD PRRX2 CNOT6 NGB DOLPP1 ZNF593 RPLP1 TLE3 ISG20L2 TRERF1 SELENON ZNF236 SAFB SLC40A1 SNX5 IFNGR2 TSC1 RNGTT CCDC9 NEMF DHX30 CFAP74 RPL13 PPM1B ROR2 IL3 PELI3 CHD7 PLEKHB1 CYP26A1 PCDHGC4 CAPG C6orf62 CD3G SERPINA4 KCNK7 BLMH SLC11A1 SLC19A3 TGM3 SYT5 TEC ANXA2 TBCA ITGAL AVPR2 RETN NFYA KCNQ3 AGFG1 ARID4A ECM2 TRRAP RAB5A KCNS2 CDC42BPB ZNF232 PLPPR2 PIP4K2A LCP1 FXYD6 TREH ABCC3 LRRC43 SRGAP2C CHRNE TNKS2 LILRA5 HMGN3 CPB2 SMOC2 CIMAP1A GFRA4 APOBEC1 FAM219B UPF3B PGRMC1 IGLL1 MMP25 THUMPD3 KIF26A UGT8 PYY PARD3B UBAC1 CTR9 TNFRSF1A ZNF614 LTA LINGO1 ADPRM VASH2 NABP1 MAP4 APOBEC3B KLHL10 PPM1G SPTAN1 ADGRF1 YJU2 BCL3 HSD3B1 SEMA6B ADAM15 UCP3 THTPA ITPA SP4 POLR3B PKP4 WNT10B UTP14A GNAT1 CALHM2 COG2 CD6 IFNA8 SLC35D3 PKP3 TAS2R7 BMP1 SPI1 TRPV6 COG5 ACSF3 MAPT JAK3 MAPK8IP2 GRM7 TEP1 BRF1 CTC1 KIN ZNF74 CCNP LDLR TMEM167B COIL OXTR DNASE1L3 MAPKAP1 ITGA2B CREB3L1 ZNF266 TSPYL1 ID2 LIAT1 KLHDC7B FASN WDCP JARID2 VCAN OR12D2 SUMO1 DROSHA HTR4 NACA MTFP1 NEK6 STAT5A CDR2 NPPC ASB12 C1S

Column: 41419_2023_5788_MOESM3_ESM.txt--Unnamed_261
Caption: on five independent GBM expression datasets for all the human TFs [33] (Supplementary Table **S2**)  Supplementary Table S2
Genes (502): MKNK1 PKP1 KANK2 COL6A1 SDK2 STK32C HEY2 XRCC1 CER1 PIEZO1 OPN4 CSTA ARMCX3 DNMT3L ZKSCAN7 TLN1 SKA2 UBA52 SMC2 TRIR CRBN CD69 DIPK1C IQCC ANKMY1 DEFB132 CYP3A43 MSN ALOX12B PCDHB5 ZNF280B ALDH4A1 ABHD8 BMP15 DCAF17 LAP3 CINP CLASP2 MATR3 SEMA4A COL1A1 CAST PTCD3 OBP2B ITIH1 LAS1L ITGAM WASL EFR3A MBL2 DCAF1 RBM48 TMEM95 JMJD4 GTF3C4 XPC BHLHE40 PNMA3 P4HB CCDC13 MIB1 LELP1 CRB1 EIF6 CSF3R ADRA1B GPX1 THSD4 ZNF18 HECW1 UBE2D3 RUNX2 GPR162 HTR6 C10orf62 LRCH2 AOPEP ABCG4 DEPDC7 HERC5 ZNF10 KLC2 TRIM5 RO60 SNX22 TGM3 CLC SPAM1 TCF7 KLF14 GIPC1 S100A12 GJB4 CA10 MED19 DEGS1 MGAT5 TNPO1 ZC3H8 TNK2 FHL2 IL1RAP NOP16 CXCR5 SPATA3 IRAK1 SEC23A SPG11 FRS2 ZNF343 TCN2 RIMKLB KEL MALT1 RNASE3 AQP4 MSTN RNF186 BMPR2 PTH DHX34 STH TFEB MARK1 VAC14 MTAP TSN HSPA5 CARMIL1 SLC15A3 BAX PODN RHBG MAP1LC3C LRCH4 MAST3 CD5 APBA3 CTPS2 ZKSCAN2 NFKBIA CDH4 SEMA7A VSX1 OR2J2 CAMSAP3 FERD3L CHRNG POLR1C SAG CRY1 MRPL4 IFNG PPM1M KIFAP3 DDX49 ADGRE2 RPS6KB2 PBK MSL2 POU4F2 NEUROD1 FOXO1 TAAR5 FAM169A HTR7 PMEL GPR83 ACAN OPN5 TAF2 CHRNB4 CXCL17 ZNF551 KLK10 H1-7 THEMIS2 TBXA2R CUEDC2 LDAF1 BCO1 LY9 TSPAN12 GAR1 PARM1 IL36A CSTF2T TUBGCP2 ATF3 GJA9 PPP1R17 PDE6G ANKRD49 GAD1 CRHR2 ST3GAL4 QKI TCF15 PAQR8 MMP26 IRAG2 MYBL2 MAPKAP1 MYH6 PIK3CD CBX4 ANXA5 FOXK1 SOX15 RPP25 MS4A6A TUBA4A HIF3A PLCL1 UNC79 TMSB10 KLHDC2 PRG2 DGCR8 NGF ADAM9 IFNB1 ZFP14 LCT GRIN1 MFN2 TLE1 GRIA2 KCNH1 GHRHR NCR2 PSG9 PCDHGA3 MED23 G3BP2 SNRPD1 RIMS2 VARS2 KBTBD7 ARFGAP1 CCL22 BTBD16 KCNJ5 SOCS1 FCGRT TRA2B UCN3 TPM4 OR10A5 PTGES TPRKB RAB32 ZNF704 RNF123 EPB41L4B MAPRE2 BLOC1S6 ZACN PTPA CTSG MMP11 FZD8 DAG1 LEMD3 SERTAD2 VAPA CRHR1 DRD5 ZNF202 SOCS3 SERPINA4 TIMM50 WFDC8 SPRING1 HABP2 ITSN2 FHIP2B GALNTL5 PWP1 BACE2 YTHDC1 TAF1L NPR1 TCL1A NDRG3 INPP5D CEP104 PRPF38A HCK ANKRD50 GALNT8 WNT8B POU2AF2 RYR1 ZNF37A EGLN2 PSPN C3AR1 FIBCD1 H1-5 SCD PIK3AP1 WAC SHQ1 ZCCHC4 SEMG1 MAGEC2 KLK13 OAZ2 CPN1 NOA1 ARL3 CFAP58 OGFR PTP4A2 PARS2 ATP6V1G2 MYL3 WNT16 H2BC14 FBXW7 YJU2B ITGB3 PPFIBP1 CBARP REX1BD CHML KIF11 OCRL VAMP2 RSL24D1 TIGD3 BCAT2 FA2H SPINK4 DNMT3A RRAGB PYY TAS2R1 IRF4 TSEN15 IRF6 ZNF281 IGFBP7 UQCRH POMGNT1 MPZL2 NENF EPHA3 APC RBBP9 MAN1A2 MIA2 LCAT CARD14 C1GALT1 FNDC3B TMPRSS6 ATOH1 SS18 KNG1 TGFA TPR ARFGEF1 SPNS3 TRIM8 TNFRSF1B MEF2A NAP1L1 TYMP SERPIND1 BBS10 PSORS1C1 RDH12 FUT7 TMEM39B KIAA0040 TIRAP MYO19 UBQLN2 ENTPD4 TMEM158 TRIM11 RNF215 KCNJ1 TBX15 PAK3 XPA PPAT LTB4R2 GTF3A MUSTN1 EI24 PHF2 RPS5 ZSCAN16 CACNB1 RECQL4 PHLDA1 TNIP2 RABIF SRSF2 ZFP64 TRIM15 MAZ ZNF180 RAB12 DYRK3 XCR1 B4GALT4 SFMBT1 CD1D RNFT2 SPDEF MDM4 SERPINB9 COL5A1 RBBP5 TMX4 IKBKE ESR1 GALR3 KARS1 DNM2 GBX1 TUB ATXN10 FOXA1 DCP1B MC1R HTR3A PIK3C2B VGLL1 SLC29A1 NOP56 ANKRD18A G3BP1 SERP2 WDR76 RAD54B RBBP6 ADCY7 KAT2B SMPDL3B KANSL2 ANKRD2 MYRF REN GBP5 ZDHHC22 ETV1 ZNF184 CD79A TRPM8 CYP4A11 KHSRP HERPUD1 GRWD1 ZXDB LATS1 ZBTB39 NAP1L3 NASP CNFN PHLDB1 CD33 CNNM4 TTLL10 CAVIN1 EHMT2 ZBTB32 UPF2 FXYD3 STYX KLK1 FCHSD2 POLE2 TTC7A ULBP3 PRDM2 VNN2 MASP2 NRBP1 FNBP1L FLNA FBXO30 DYNC2LI1 SLC5A2 MS4A2 CDH16 DPEP2 ADAM8 MIER3 WNT10B NOX3 APOA1 STX11 DKKL1 EHD4 HTR3B PPP1R12A DMPK

Column: 41419_2023_5788_MOESM3_ESM.txt--Unnamed_262
Caption: on five independent GBM expression datasets for all the human TFs [33] (Supplementary Table **S2**)  Supplementary Table S2
Genes (501): OCRL ABHD5 CAMLG TP63 POLR2J CALML3 TAFA1 SORL1 KCNH4 TRMT11 PNLIPRP1 S100PBP MMUT ZNF771 CCNB1IP1 ACSF3 C8A ZNF285 GIP CDK3 APOC4 CASQ1 NF1 MYO6 KLK11 PDIA4 HNRNPA0 SHD KLHDC8A YEATS2 MAML1 CD164 INTS6L PADI1 GDF9 CD44 PRPSAP1 FBXO42 CPSF1 TMPRSS6 VIPR1 NFIC PABPC1L YEATS4 MYO3B ZNF236 TMPRSS2 ALDH9A1 ZBTB46 GZMM YWHAG FES IL12B WDR48 PTGDR PPP6R3 USP22 TARBP1 PAICS ZNF23 ZNF559 ZNF184 BMP5 FUBP3 ZCCHC12 FCAR SLC22A8 GPR21 NEUROG1 MAPRE3 BRD10 SLC2A1 ZFHX2 ANKRD26 OMG UBTD1 ADAMTS3 EFNB1 C1RL MRPS18C CCNL2 MPC1 IL34 MTPAP JAML TULP1 MSH2 GJB3 PSMB10 TMEM11 RRP12 LEFTY2 MED14 FHDC1 UTS2 IKBKB HK3 BCAR3 TNFSF14 SLFN11 CTSB B9D1 HSPA9 ZEB1 MYO9B PHF11 GDF2 MED20 FCHO1 HNF4A PFDN1 CCDC77 BRD2 OSGIN2 RHOF GPHN SIRPA VNN1 NDRG2 TFAP2A NPB ZNF287 CRHR2 FBXO17 ZSCAN25 PHF7 POU4F3 MAGEA4 PHLPP2 QSOX2 CCP110 SPMAP2 NSUN6 ONECUT1 SERPINI1 HMBOX1 IL26 TMEM138 ZCCHC14 MEI1 ACVR2B OR1G1 TTLL10 PTPRS G0S2 RAB26 TRHR DISC1 PCDHB7 MC2R FAM163A SLC39A8 NRAS SOX2 PHTF2 KLK4 ZNF148 SLC35D1 HOXB5 ATXN2L SIL1 DKKL1 YIF1A SNW1 CRLS1 GHRHR NUDC RNASET2 DCAF8 WNT7B TIMP1 HYAL1 C6orf141 TAAR5 UBXN2A LRRN3 SIX1 SEMA3B SPNS3 GDI2 CD8A TAF1 ERI2 CTNNA1 CRLF2 MAP3K11 CAPRIN1 SF3B1 LGALS8 PHC2 AANAT ZNF607 CHD6 SPATA12 STOX2 ZNF446 ACTN1 SACK1A NPHS1 POGZ PLG RPS6 UPF3B PER2 ZNF260 MR1 NCKIPSD MAGEE1 NKX3-1 KCNIP2 PCDH9 ALPL CSF3 ALPP AFF3 NRAP TSKS BTG2 CD96 ATN1 ADAM22 TMEM95 HTRA3 CITED2 DNAL1 RHOBTB3 ZZZ3 PDCD1 PGLYRP2 TSNAXIP1 FAM151A PAN2 TPSD1 GATA2 CDK20 GPR17 EIF5B POLR2H GTF2E2 SF3A2 MED13 TSPYL4 ARMCX5 MAP4K1 C1R ZNF710 MIB1 ASAP2 RUNDC3A SON EXOSC2 SRGAP1 SEMA7A SSMEM1 ZNF154 SERPINA6 TRIM25 IL12RB1 PPP1R2C CLDN6 DESI2 CSE1L PCBP2 DIABLO THEMIS2 TIE1 FSTL3 PITPNB PTPN11 MTUS2 KDM2A GPLD1 GBP5 ZNF221 CLDN1 JAKMIP3 MUC3B CRAT FUBP1 FCER2 ZNF440 DRG1 LPAR2 HSD11B1L BCKDHA COL5A2 TESC PML COQ10A SMARCB1 AKTIP SH2D2A TSSK3 KPNB1 TBX21 TIPARP KLK14 MOGAT3 KATNB1 CIB3 IRF1 RIC3 MRPL38 SLC35F5 ZNF639 ARMC1 GKAP1 TRIP13 LYSMD1 FRMD8 HAUS5 SOX7 IQCN PTCD1 ITGB2 CD244 TAF2 BMP10 PLEKHH3 LITAF SOWAHC GPX2 CALCA PTBP1 YY1 ARF6 GCA SCARF2 APOBEC1 SERTAD2 SRPK1 CYBC1 ZNF335 CLIC4 IRS2 OPRD1 BMP3 HMGXB4 USE1 PTPA RARRES2 UFD1 LPCAT3 DDOST ZNF207 PPP1R8 CRIP2 MSL2 CAMK2N1 LAMB1 POU6F1 LY9 ZNF839 LRCH3 ST8SIA2 LARGE2 SUCO RASL11A DNMT3L CMTM4 PRC1 CD79B MUL1 C19orf33 PNPLA6 ZNF112 SCAMP4 KRT9 PRR14 ATXN7L1 RPS16 IKZF3 LRP10 FERD3L SH2D1A ORC4 STAB2 PLAAT1 GPR174 TFR2 DENND4C SH3RF2 HLA-A GPR6 IVL SMAD7 CUL2 IL18BP IFNA17 SPRR3 PHACTR2 KCNA4 NSUN7 TMEM53 PSD TMEM94 DGKI SPIB BPIFB6 EDNRB BRCC3 STAG1 MX2 MMP11 CABP4 TTF1 AWAT1 DRD2 TPR CTBS MINDY3 H1-7 BRPF1 SPINK4 GALNT2 HAS2 RBM39 PANK1 OXSM NPTXR TXNL1 SLC17A2 NANOG VPS54 NCOR2 GAS1 TSPAN4 ABCG5 ZNF404 GPR85 GUCA2A CHRNG PRIM2 OR3A3 SKAP1 ATRNL1 MPRIP CAMK2A REG3A EIF2S1 GAL3ST2 ATAD2 H3C1 ADIPOR2 EPCAM GRK5 CNTN3 CSRNP2 DYNC1LI2 RNF126 NABP2 INTS2 SLC6A18 LRIT1 SLC22A7 CENPH SEMA3D INTS1 TAPBP ZMYM3 SCAPER MTHFR XPNPEP2 SULT2B1 CDKN2B SMIM3 GPRASP1 LRRTM2 CFAP74 SLC5A2 CABP2 DNAJB1 MALSU1 GLCCI1 HLA-C S100A5 PRAME ORC1 PTH1R NXPE1 SLAMF6 ITPR3 BIN3 KIFC1 STAT5B RAB3GAP1 ERBIN CASP1 SRBD1 BMP1 HIPK2 HLA-DOA TOP2A RAB33B CEP78 SPDEF TXNDC12 MARK3 NPR3 TMEM43 RAB30

Column: 41419_2023_5788_MOESM3_ESM.txt--Unnamed_263
Caption: on five independent GBM expression datasets for all the human TFs [33] (Supplementary Table **S2**)  Supplementary Table S2
Genes (505): TLCD3B CHIT1 SPRY1 RREB1 KIF22 CXXC4 PDIA4 ORC2 TRPV5 RAB11FIP2 RPN2 CNRIP1 FCN1 TXNRD2 BCL2L10 IGL USP42 PRDX1 CHIC2 MAFK RIPK2 TMX2 PLAUR SNRPD1 INPP4A SLC38A7 TCF20 VWA7 ADRA1A TULP2 KBTBD7 INHBC CCDC87 P3H1 ZNF592 RARB ZNF8 HEXA ETF1 CTAG2 OGT CLDN5 GPT CD79B PARP9 SKIC3 TMPRSS2 BCS1L LPAR5 HOXB1 CHST4 BRD9 PPM1E DCAF1 CSNK1G2 DISP3 OGFR SARDH CD8B CLDN17 DPP6 FOXQ1 PIGG RPS6KC1 EVI5L LIPF CD164 THOC1 BPIFA3 PSMD9 PON2 HMGN4 ZNF547 MLN PPP2CA BCLAF1 KIF1A INSL3 MAPK4 NOS1 USP7 TSGA13 ZFP36L2 NUMB NECTIN1 EIF2A ASPSCR1 VIM SLC26A1 CHD2 CCDC174 THRA SLC30A4 OTUD7B CRYAA TBC1D25 ANKRD33 EPAS1 PCSK4 NIPBL LCOR XPNPEP2 APBA1 HCN1 NR0B2 TRIM31 MAPT PYGO2 NOLC1 FAM168B TMEM97 STAT6 PCBP3 SERPINB10 SPN NDUFA5 DARS1 CISH PTGER1 ZC3H10 ZNF30 CANX M6PR VPS13C TAF15 ELOA CACNA1G CHORDC1 GFRA4 CCDC38 SPRR1A RNFT1 C2orf72 ZZEF1 ORMDL3 ZC3H15 TOM1 GPA33 MNMIP1 WASF3 MSL2 ZDHHC18 BRD3OS NOTUM MAGED2 ZNF207 FN3KRP SNTA1 PEF1 CLXN PAAF1 SLC35A5 LCP1 NMUR1 P4HA1 TNFRSF25 STXBP2 IGSF9 KCNK7 TNF ERCC3 STEAP3 ATP8B3 FCER2 SPOCK3 GORASP1 OR7C2 RAPGEF1 SPAG9 SLITRK5 CLIP4 UCHL5 PSMA1 ABHD2 PPAN JARID2 H3C3 TNC CD244 ACSS3 UPK3A SFT2D2 DLX6 CDA ZNF607 SEC23A TMPRSS4 DOK5 IL1RN TBC1D10A ZNF462 HOXB9 GSPT2 STUM CTF1 AMBP RBPJ TXNDC16 ANO9 TAPBP SNW1 ENPP7 CLN8 RAB11FIP5 ECE1 OGDH NEDD4 FUT3 NIBAN1 FGF4 ADA2 RNF186 MACROH2A2 SMCO1 EIF4G2 WLS NREP KCNAB1 SERPINF2 SPTLC2 TRIM3 DBT GNRH2 SHBG TEP1 PIK3CG SLC12A9 PDP2 ABCD1 LILRA1 PAK5 ZNF341 AUH DNM1 CD58 KALRN PYHIN1 GRAMD1A LIG3 DRD5 FOXN4 ZNF443 VPS53 CLIP3 SPIN3 NUP188 CLDN9 PPP4R3B SGCD CYP2W1 SELP NCSTN TYMS SZRD1 WDR59 PRSS22 DNAJC5G PIP4K2B POLG ZFHX3 HSPA13 PPY TNFSF11 LRRC19 CRYGD IL1R1 SIK1 CADM1 GNAT1 RPS24 GPR132 DGKB KRT17 GLI3 MC1R HLA-DMA SFSWAP BRD7 ALDH3B2 CXXC1 XYLT1 TAS2R16 COL6A2 NPPA ETV1 FURIN ZNF26 SETDB1 TSLP EPHX3 CXCR3 ASB10 KLK12 CALU CCDC63 ALMS1 HECTD3 AGTPBP1 PRKCG PRRC2A BLK TRIT1 SRGAP3 TUG1 WDR27 NPAS3 PRP4K FMO2 SRSF7 TIGD5 SHC1 SNAP23 ZCCHC14 TP53AIP1 FLOT1 PTGR3 BACH2 MKKS ZFAND3 RCSD1 AQP6 RSPH6A GPHB5 ZNF80 GSTA4 CYP17A1 FANCC FGA NMNAT2 MAGEB4 NTRK2 LTB4R GRB10 N4BP2L2 SLC29A2 PTGER3 CEP170B HOXD9 ZNF428 BET1 SEC23IP DPEP1 F5 RHAG ALCAM MRNIP HLA-DPA1 RALGDS ZNF562 ZNF117 KHDRBS2 RBM12B ATAD2B GJA9 TMX1 MAP3K11 DSC1 ATP6V1C1 ZNF107 KYNU ELP6 KCNC2 OBI1 CLIC4 NFATC2 CLN5 RIPK4 GPR160 CCNB2 LAMC2 OAS2 MRPL37 TUBGCP4 TMEM263 SF3A2 SPINK4 MRPL28 MARF1 BTBD17 PRRX1 FASN PTOV1 CDH15 PDE9A HOXD3 FXR2 TRIO ZNF77 DTD2 GLT8D1 NF1 FNDC9 RECQL4 BLCAP ATP2C1 ZNF275 KLK1 DSEL ACBD6 KLK8 MAP1A KLK13 SGCA SLC5A1 PPP1R14A ZBTB1 DOK2 RTRAF CPLANE2 LPGAT1 CACNA1F CARMIL2 CCNB3 RPS19 IRF8 FASTK YTHDC1 ZNF281 KCTD15 PPP1R11 SLC4A4 TBC1D7 GJB3 FZD9 TRPM5 DCTPP1 SCYL3 RAPGEF5 IQCK ABTB2 TMEM258 ZNF589 DOC2B MUC5AC NAB1 WDR77 DMXL1 TBL1X TACR1 ZMYND11 ZNF467 DAB1 KRT83 WSB2 NKX3-1 PNPLA3 TUT7 TNFAIP3 EEF2 CETN3 TSPAN3 IDUA IFI35 CBX8 ISG20 MYO18B ZRANB1 NCAPH PRR14 CCDC120 CILK1 ZNF85 BBS10 SIX1 ZNRF3 IL12B NAP1L3 TTR CROT CAPN6 ADRB1 TBC1D5 ZNF248 CEL TSN CD37 SLC6A17 ZCCHC10 WFDC9 CD96 DAPK3 PWP1 POLR2B HHLA2 TSLIG1 RBP1 SNX9 TBKBP1 SP100 SERPINB1 KDELR1 MLLT6 MIB2 DLX4 SCAPER SLC35F1 SPPL2B SULF1 RAP2A IGFALS CIAO3 PSAP NR5A1 IPO4 AGRN

Column: 41419_2023_5788_MOESM3_ESM.txt--Unnamed_264
Caption: on five independent GBM expression datasets for all the human TFs [33] (Supplementary Table **S2**)  Supplementary Table S2
Genes (505): ZFAND6 OSBPL11 PBDC1 NAPA ARID4A TNR LRP10 DHTKD1 CXCR5 FAM184A HSF4 DMRT1 HP1BP3 PHLPP1 DNAH7 UBXN11 TFAP4 SLC30A5 SACK1H WDR24 GK2 ZBED4 MEGF8 RXFP3 EGFL7 NFYA ZNF624 SLC6A15 HLA-DMB MROH2A ADAM8 IL10RA HOXB5 KAT7 WIPI2 PDIA4 PPA2 AMN CRYBB2 CDYL HNF4A ARHGDIB AHI1 CDK8 COL27A1 CXCL3 LUC7L3 DLL1 LMTK3 CALML5 C1orf35 MPHOSPH9 MUC5AC GMFG C6orf62 PCGF6 PRKACB TMEM184A WEE1 C2orf68 NMUR1 SOD2 ZNF157 SUPT5H ANKRD16 OSBP ARHGAP24 INSL4 SGSM1 LRP4 MYBPC3 PRKCZ ZNF518A PARD3 STK17A MMP11 TNFRSF9 TUBA1A DPPA5 AIF1 EEPD1 SPRR3 SLC6A7 LAIR1 HMG20B XBP1 COPS9 KCNN4 PURA NGF CEBPE SERPINB13 PMPCB PARM1 LAMB2 NOX3 OR1D2 GSTA1 UTP14C DNAJC16 BAZ1B ZNF124 PELI3 RGS9 RAPGEF5 CCDC88A KLK2 TRIM31 KREMEN2 CCNT2 CCNH MMP14 LRCH3 ELK1 ATL1 SOWAHC ZDHHC8 MLXIP AP3M1 SH3GLB1 KIF5B TG ATXN2L TGFA ZNF358 MAT2A MYDGF COL7A1 PFN1 CEP350 PSMA2 CALD1 ZNF510 CPA1 KCND2 EHD4 FBXW9 TANK PPIL1 GNA14 H3C11 SMG1 ZBTB21 GPR173 PLCG2 TRIM61 IL17A TLR9 OR1A2 HNRNPD STEAP3 UCP1 IL1RAPL2 APBB2 SLC16A3 CACNA1I DRP2 JMJD6 CDK12 HHIPL2 TOMM34 DAB1 PRODH2 IL1RAPL1 PYGO1 ZBTB18 LMNTD1 TAP2 CLIP4 OSMR WDR7 CIAO3 KMO CIDEA ZNF281 PTCD3 CLEC10A PLAU NBEAL2 ABO PRR7 NSD3 NT5M TBXA2R SLC25A40 KLHL20 CD209 BRD8 QRICH1 ZNF75D PYGO2 TLK1 MFSD1 DRD1 MAN1C1 DLK1 PRDM2 ATP5F1D NETO1 CRKL PRR23E SLC35G2 LMX1A FERMT3 TGFB1 NPC1L1 SIRT4 MBD3L1 AVP TRIT1 KCNH1 GPR25 DSCAML1 AP3M2 SPPL2C EXO1 NOL11 PDLIM4 CPLANE1 CLDN18 CAMSAP1 WIZ TTC39A ZNF83 CCDC102B SLC26A4 GPRC5B MFGE8 KCNH6 CFP CADM3 MIP DIP2B SPDL1 CPT1A GNG5 PCBP1 HECW1 SLC9A6 RUNX2 CAVIN2 ZCCHC13 FAM3A TRMT1 PAPPA SGCA BRDT RAB2A RABGGTB COL1A1 CRAMP1 FMNL1 PHLDB1 SH3TC2 GSE1 ZNF197 ATG4D AIF1L FEM1A TNPO2 SMARCC2 PRX C22orf31 PPP1R15B MAPK4 DHFR2 LCE1E KCTD1 RGS19 TTF1 STARD3 DISC1 CHRNA2 ZCCHC8 CDC42 TBCE RPA1 NR2C2 RAC3 TYK2 COPS5 GALC FUT7 ACAT2 UCN3 ITM2B TCL1A ANAPC11 ASAP3 SNX32 CCDC86 SLC7A10 SLC15A4 ZIK1 BTF3 MC2R TNFRSF8 MAP2K7 WDR59 ZNF480 NRG1 CA10 FICD PTCD2 CST4 TRMT61A CD84 PDHX CLDN3 CDKN2D MTF2 FGFBP1 CHST5 ZNF23 SMC5 TMEM40 DNM3 LMNB1 CSH2 HDAC2 CNPY4 LZIC RUSC2 NOX1 ARHGEF1 GFUS BCL2L15 GLP1R WDR48 MAOA KLK12 FGFR1 GXYLT2 CSF2 NUDT11 LRRC66 LYRM7 JAK3 NT5C3A NUAK1 RPS6KA6 PCNT USP14 SKAP2 ZNF248 SPINK5 MED21 CASP5 PVALB FASN XPO5 POLR3F ABCA2 EIF3H SNTB2 ASH1L ITGA5 SH3BP1 LILRB2 RHEX TTYH2 SLC7A4 POLR1B ZNF627 TSPAN4 ARSB RNF207 CASC3 FUT5 GML CYBA TOP1 SEMA3D UBR7 ZNF43 CD300LB SERBP1 HRK TEKT5 PDE12 CBFB PEAK1 TACR2 GID4 VEGFA SAMD4B ZBTB7C ATP2A2 ZNF766 ZNF445 NTF3 CCDC60 HLA-DRA KIF23 CTSB COXFA4L2 NR1I2 SPAG4 OMP NKD1 STAT3 MPG CDHR5 ZNF804A HSDL2 FAM186A UCP3 DAP3 IL9 ZNF287 H2AC4 CD63 PSMB9 PTPRCAP SLC2A4 OGFOD2 SFRP5 MAP2 ZNF586 AGMAT CACNG8 TIMM8A NALF2 TMEM150A B3GNT6 GRTP1 PIP4K2A ITM2A CCDC28B GNRHR GLRA2 ELAVL4 CDA THAP2 PLAT PLD3 GPR85 ASB13 ELP3 SUB1 DRD2 F11R PCYOX1 NRP2 PKP1 TRPM1 ADGRF1 USP46 PPARD HLA-DOA LAGE3 CD1C GAN PRRT1 VARS1 PIMREG SACK1E FGFR4 SERPINA4 AMELY AQP7 ACBD4 RASSF7 CARMIL3 GSPT1 CHERP DCST1 SLC35B3 NTRK3 MICAL2 JRKL LILRA1 KCNA10 ZNF329 GUCY2D CERT1 GORASP2 P2RX1 EXOSC5 FRMPD1 RBPJL NLGN1 ASL CHD5 TBX4 PKMYT1 ZNF12 CLDN4 ARSF TMBIM4 CYREN MAPK11 HYAL1 SAFB2 TYW1 SPATA32 CD46 SERPINA1 RNF4 CYP27A1 RHOJ GNPAT COPG1 TIRAP BID

Column: 41419_2023_5788_MOESM3_ESM.txt--Unnamed_265
Caption: on five independent GBM expression datasets for all the human TFs [33] (Supplementary Table **S2**)  Supplementary Table S2
Genes (496): LRRC8B PRRC2A METTL25 WDR89 KLF12 CBARP FOXO3 ARVCF TUBGCP5 GARIN4 PCBD1 SERPINB7 IMP3 CATSPER1 RSRC1 JPH3 ADRA1B PRKAR2A SPAST DIAPH3 NFX1 TCERG1 PRM1 ELOF1 TBC1D17 WDR41 GLYAT PROM2 SCP2 RTP3 SLITRK2 NR1I2 ZNF517 PRMT2IP BTBD3 USP14 SMARCA4 RTL6 MEPCE TRPV1 QTGAL ZSCAN2 DAG1 DLG4 P2RX6 SYNJ1 HDAC5 SYNE2 PRKACG NYX UPK2 NRBP2 LIMS1 CSRP3 ARL15 CRYGA SHOX2 PHF19 RABGAP1L HTR7 NKX6-1 EEF1A2 EBF4 TREM2 IMPACT APMAP MMP20 KCNH4 DRD5 TRAF7 ZC3H3 RARA EI24 TNFSF11 RUBCN HOXA11 CEMP1 TRAF1 ZNF136 ROGDI CIB2 BCL7A SPRR1A UPK3B RFC1 LHX1 IFT122 P2RY2 AKT2 CLDN3 INTS12 DAPK3 PMEL ZNF414 ACP5 TOM1L1 SHPRH TRNAU1AP FLYWCH2 CD276 BBLN CPD KIRREL1 TRPM1 SETD6 CCDC97 TOMM22 ANKRD31 TIPRL ZNF117 NRAS CCNJ LDHB BZW1 LBR SHCBP1L MMP11 MORC2 KCTD14 ZNF280D PAPLN SPDEF PNRC1 HOXD12 PLEKHA1 TRAF4 NCOA2 C2CD4B CUL2 KPNB1 DPP9 ZNF649 KRT6B ANKZF1 KLHDC10 TCIRG1 GSDMD ZFP14 IFT81 LCP2 KCNS2 HECTD4 IL19 CRABP2 YTHDF3 VASP MYD88 CCDC60 MLLT11 SCARF2 PRR14 PRDM11 SLC2A11 HNF4A IQCF3 KIAA0930 IL10RB FRS2 HLA-A APOA1 ART5 CFTR CDH7 ING1 MAD2L1 PGM1 SOX13 SAG UCN3 KRT15 TP53 KIN CLTCL1 CNOT6 CACNG5 CIB1 PAK3 DNAI1 MRPL14 HLA-DPB1 ZNF420 MAPT ZNF398 CD53 RGS2 CCL27 RPRML GARIN3 EML2 KCNA2 SLAMF1 WEE1 TIGD1 NEIL2 TTC22 SLC25A33 ZC3H8 CFLAR SMAD7 LRP2 UBE2N GNPTAB TSN UMPS FUT7 NRBP1 TSC2 ARPP21 CTXN3 NRP1 REEP1 SEC61A2 LY6D SPN NAA40 SNRPD2 SPRR4 KAT8 TTC13 THUMPD1 ZRANB1 UGCG COMMD4 ZNF407 GJD3 PTGER1 NTN1 LACTB2 TP53BP1 SH3GL3 RET TUBGCP6 PIK3CD AMBN HAAO SDR9C7 ZNF124 GAL OR3A2 LRP6 REC8 MRGBP PABPC1 OR6A2 SHANK1 TOX3 ZCCHC4 RAC3 MYF5 ZNF524 SLC5A10 PTGER4 UPK1A TLE1 HERC4 TGOLN2 ZNF350 GMEB1 DZIP3 NAGS ENG SERPINB13 DDX46 NUB1 FGF8 PTOV1 TXNDC16 CASZ1 CD27 SMC6 ZNF579 CDC42BPA PPIL2 CABP2 ZDHHC16 CD44 SOHLH2 DDI1 CEACAM6 ADCK5 HOOK1 SZRD1 ZNF222 EID1 TOE1 AMER2 BACH2 YBX1 SERTAD2 DNAJB4 CASQ1 TREML1 GPRC5D NEK1 SHD MOB3B COL6A3 ADCY1 KLK5 HLA-DPA1 TERT TFF2 PBDC1 SKAP1 FOXN4 ZNF154 ZMYM6 SLC37A4 ZNF195 RAB5A PPP3CB PNO1 VAC14 CD84 C2CD3 CS ART3 RYBP LAPTM5 TNFAIP1 TTLL10 SIK2 NAALADL1 CENPL SLC9A2 ZNF562 RAB1B P2RX2 PMPCB ILDR1 RNF44 RPS6KA4 MTM1 PHYHIPL EGR4 TRAPPC12 CEP89 INCENP CPSF3 UBE2H C8B NOS1 GLP2R CASP4 ZFYVE16 PADI1 BST2 UFD1 C3orf70 SHROOM3 TMX1 NRIP3 ST3GAL2 CREB3L2 EFNA1 AGTR2 H2AX PLEKHS1 MR1 NEDD8 IDE LENEP ICOSLG EXOG XKRX MYF6 PRRX2 CADM4 MTERF3 OSM ATP6V1C1 RTCA TSR3 ZBTB35 GRIN1 SNRNP200 ZNF566 BICD1 CTSL KLK13 STRADA CALCA FNDC8 NUP153 MYO15A HECTD3 DKK4 TMOD3 FAM178B TESMIN SUMO1 CPSF1 ASAP3 MANF HTR1E ZC3H11A EXOC3L4 MYORG TM6SF2 TNRC6C SPATA12 SRPK3 TCL1A ALDH1L2 PCCB RFX1 ACOXL ARPC3 AMN TRMT5 LSM8 ZFHX2 B3GNT3 FSCN2 GIGYF1 CEP72 PPAT OCRL ACAD8 HOXB3 VIPAS39 XAF1 UGT2B28 SYNGR2 CDC40 EXPH5 SCUBE1 RPN1 GOT1L1 SETDB1 UBE2D2 KYAT1 SERPINA4 REG3A SNX22 KNOP1 MYCBP2 GNG4 ANKRD28 THAP1 KRT33B TPR ECE1 MLN RBM6 ATP13A5 CALML3 POLR2E ZNF554 ZAP70 INO80D TRIM25 GPR27 FBXL12 CRISP3 SPPL2B CLDN9 ZNF397 PKD2L1 KATNBL1 PTPRS FN3KRP FGF21 RPS6KA5 IL1R2 SIGLEC7 BRPF3 BAG3 SLC49A3 TRAPPC3 FCRL3 ITGAM C4orf46 PTK2B XKR4 RNPEP ASB16 COL11A2 OLFML2B RPS6KB2 AQP7 ECPAS PRPF18 SIRPA PRAMEF12 BTNL3 PLEK ACVRL1 ZNF217 CSNK1A1 GGA1 EVX1 SPEN APBB1IP COL28A1 APC2

Column: 41419_2023_5788_MOESM3_ESM.txt--Unnamed_266
Caption: on five independent GBM expression datasets for all the human TFs [33] (Supplementary Table **S2**)  Supplementary Table S2
Genes (507): TCHP CHKA KLF15 DRC8 SCAP MCL1 MPPED1 NKTR KLK14 GOLGA7 SPIRE2 LTB4R ECPAS APOA4 MAST1 MOCS2 DSC1 RGS22 ANP32E DIS3 RNASE3 TWF1 PNN SNRPB HLA-C MYBPC3 KRT83 TTC3 WDR73 BLVRA SEC24D CD300LB DND1 PALB2 DNAJB13 VGLL1 HERC1 CCR3 IGBP1 PXN DVL3 ZFYVE26 LY75 KRABD5 HMGN4 MMAA LMX1B ICE1 TTC9 TSPAN32 APBB3 PIK3C2B SEMA6B TNFAIP2 GPR19 CRIPT EHMT2 CDK5R1 BCAR1 UCHL5 SRD5A1 SIX6 ZNF843 TULP1 NHSL3 DDX46 ZNF76 ASAH2B STEAP3 ACTL8 SLC17A4 TSGA10IP SIGLEC16 ZMYM2 SLC30A9 SIT1 ATP1A3 KLHL25 APC SMOC1 TGM7 VN1R1 TMEM63A ZCCHC4 CANT1 KHNYN DBT GAPDHS ADAM30 VWF CSF2 PTPN22 FGF18 TSGA13 GSR PYY COX6B2 AVPR2 SH2B3 TTC39A PSMB2 CRTAC1 JMJD1C ANK1 DMRTA1 NTSR1 TGFB1 STRIP1 CLEC1B COA5 HIRA BSG SKAP2 NCS1 TLK2 ZNF200 TOP3B ARHGAP31 RAB40B SERPINH1 PARPBP ATOH1 ZNF25 FAM221A SAMD14 MTIF2 GPLD1 IL15RA VWA8 TMEM92 BAIAP2L2 KANSL3 TRIM67 SSBP2 DNAJC5G TRMU DCAF8 HLA-DQB1 FSD1 CAV3 ASGR2 VEGFB AURKA SLC1A7 SCN10A SRGAP3 PCLAF STAT5B ANKAR KLRD1 HTR5A YY1 GTSF1L DOT1L MBNL2 KLK3 TEX44 RPL38 TACC2 GNG4 ACVR2A DMRTA2 PIGQ KCNH6 SOBP DEPDC1 BBS9 GPR161 CISH COL13A1 U2AF1 SLC39A13 SAMD4B PAX4 CAMTA1 FSTL5 ZNF837 CASP8AP2 SEC13 ABO CAP1 RAVER1 TLX2 MCF2 PTPN2 KDM4B LAMC3 MUSK ZNF14 PRP4K NIPSNAP1 CLDN7 SPAG16 PEX14 CRKL CACNG8 PPM1D PPID EIF4E CCR7 TNFSF8 KCTD5 TNNC2 MAP7D1 MMP25 NAIF1 S100A14 TSNARE1 SLC26A1 NAP1L3 RBM17 OBP2A API5 CD58 PRDM15 ARHGAP35 UGCG RNF167 ZNF689 CD59 PROZ MPO ABL1 PIP4K2B KRABD4 ZNF775 RBMY1E STIM2 SDR16C5 EPOR CST7 LXN PLG TMEM121B KISS1 CSTA BRAP SAXO6 DCN SLITRK1 AP5S1 WRN UCP3 PRKCD CASP10 NCR1 CDSN RRAGD LHX3 CCT2 TRPV4 NTN3 PEX5 POLR2A SERPINB4 CRYGN TGFB2 SNX32 PLXNB3 MFSD12 CNMD ITGB2 BEND3 BEND5 ATXN2L EVI5 ECHDC3 GABRB2 PLOD2 LNPEP ZNF22 CDX1 PACC1 FSCB PNMA8A FMNL1 SH3GLB1 HDAC7 PRRC2B ADAMTS15 GDAP1 TRPM1 RNF135 PPP3CB CDK6 EXT2 JADE1 IP6K1 ZNF148 INF2 PFAS SLC35F3 KCNJ12 DSCAML1 EPS8L1 PAF1 ZNF490 P2RX4 SYNE3 DET1 SPINK4 ZNF214 ALAD KCNH1 PGC LMAN1 HSPA4 PKLR RAB27B ACTN2 DNASE1 PTP4A2 ZNF154 PDK2 TEX11 SASH3 CCPG1 KLHL42 NOTCH3 IL15 CYB5R1 ABI2 RRP12 HLA-DRA SPMIP3 SPRY4 BACH2 PSG11 BRD7 CDH10 PVRIG PHKA1 PCBP3 TM2D3 CNOT8 CD276 ZNF142 PSPH DUS3L SLC6A13 RPL3L BORCS6 TES DSG3 CAD SLC13A2 MSANTD4 DNAJC14 TCEA3 SERPINB13 MRPL38 METTL13 CTSS PDE6A MARCKS ZNF500 EIF4G1 PEF1 POLE2 ZMAT4 CALCA ESR2 TRIO CR1L CNPY3 RGS9BP CLEC12B UBAP2L LPGAT1 PTPN23 MED31 JSRP1 DAB2IP APOC4 MTF2 ANTXR1 SP100 TFF3 ATP1B2 NABP1 FGFR1 DDX18 BUB1 SFTPC CTAGE1 CCDC15 MDM2 COMMD2 FBXO6 INSL3 LPA FAM174C SNRPD1 ELOF1 SFRP1 SLCO1C1 RAX PRLH NXF3 PTGIR KIF2A UST BMP8A ST6GALNAC2 TADA1 WDR59 ENG NLGN2 BCLAF1 SLC24A1 OXA1L SRSF2 GUCA2A TSLIG3C ERP44 PRKCB SELENON WFIKKN1 ZNF700 WDR49 TLE6 MTSS2 PTPRCAP SLC27A4 CCDC70 GARIN4 TOM1L2 CREBZF IRGC ALDH3B2 MATN4 KANK1 SPRR3 SP4 GRK1 GPR22 COL6A1 HOXA3 SH3BGRL2 DCUN1D2 MRPL45 PRB3 PPP1R1A PHF11 EDEM2 EIF2S2 BACE2 UGT3A1 ZNF415 USP19 RNF26 TRIP11 ATP2A3 DENND5A LAD1 PPCS TUBGCP2 NUMA1 SSBP4 DSEL ZNF565 NEU2 POLR3G OR4D2 TUBB1 ANO2 PRDM11 FXR2 DNAJC6 CHCHD10 DNAI4 CPA2 ATAT1 GLRA1 CAPZA2 P2RX3 ERCC1 TNNT2 ATP6V0E1 PMPCB NDFIP1 SPG7 TRIM38 SUZ12 TP73 SLC25A27 EDRF1 ATG9A SRC VKORC1 TRPM8 PPP1R2C XPNPEP2 SIGLEC7 IL1RAPL2 CENPQ ZNF703 GTF2E1 KHDC4 EGLN2 RPUSD2 ENAH RPL15 SMOX H1-7 CHIT1 COLQ

Column: 41419_2023_5788_MOESM3_ESM.txt--Unnamed_267
Caption: on five independent GBM expression datasets for all the human TFs [33] (Supplementary Table **S2**)  Supplementary Table S2
Genes (500): FAM167A UBE2E3 INPP5J NOX1 CACNG7 GATA1 LMO4 KLF15 ACAN CSH1 RXFP3 ZMYM4 RPL5 ANKRD40CL CIMAP1C RCAN1 CST8 MCM6 ITGB5 LCP2 ZNF544 PLAA FSTL4 HJV GDF2 PREB MVK SLC25A21 PAK5 GNA11 SLC18A3 MMP26 MEIOB THTPA SPINK4 SPRR1A HCN1 SNAPC2 SLC18A2 KIAA1586 MIA3 HTR7 GPR19 CPNE3 IQCF6 UBE2J1 COL6A2 HOXA6 ADRA2B ZNF365 ST8SIA2 EIF4E2 SLC52A2 ABL1 MTMR12 MTM1 CUL9 GORASP2 SRGN ZNF442 HERC5 RAB3C AIP RIOK3 PTPN14 RUNX1 ZBTB7A LAMC2 CCDC80 MMP11 MACROH2A2 ZNHIT2 CUL3 TSSK2 KLK2 DOT1L COL18A1 HCRTR1 USP1 ATP8B3 ZNF287 FNBP1L TGFBI HIPK1 ANKRD2 RCOR2 SCNM1 CLIC5 PSME3IP1 FAM174B PASD1 ZNF571 BCHE ZNF3 CNOT11 PLEKHH1 TEAD2 MAPT PPP1R37 OMG KRT31 ANKRD34A AKAP1 ZBTB49 TMEM74B CDKL2 CAPN10 ARSJ CAMTA1 NRIP2 FBXL3 PEX1 EXTL3 RAB33B WDR27 CLCN7 NUTM1 TMEM174 CDCA4 DMAC2L EDDM3B PLD5 CFAP410 MAPRE2 TAF6 MMEL1 SASH3 PLK3 TNNI2 ZBTB44 SLC7A10 CRCP RAX IDS CDC25B MYOF SLC66A3 TRAF4 FARS2 TPSD1 SERPINI1 CAV3 SLC10A2 LRRC1 ACTR5 GIPC3 FIP1L1 CNIH2 MBTPS2 IDO1 NAV3 RRP15 KIF1C ATP6V1B2 ARHGDIA SPPL2C KIAA0319L PHF23 IQSEC3 ZNF20 MTERF1 HBE1 OGFR API5 CEACAM5 AQP2 PRKCD AGTR2 CHD9 RBCK1 PRRG4 MAS1 STRA6 PTN C17orf100 NPC1L1 ANO9 TENT5C TRANK1 NFAM1 H1-5 POU3F2 HECW2 DAP3 BATF MYOC PTPRJ RAC3 KCNH4 USP4 FAM171A2 DOK6 NFATC1 MAGEB3 C5orf15 VDR FANCE CKM HJURP USP22 MDH2 CCDC62 GBGT1 MS4A2 NDUFS8 PDE1C P2RY11 MTPAP VTI1B MAGEB2 SMAD1 C1QTNF4 MGAT2 PPP2R2D SLC12A7 UBE2H HSF1 KRTAP4-5 KLRF1 ATF1 TEX13A LTA URI1 DDX17 NOS1 WBP11 TGM6 DUOX2 TGM3 EXOSC6 FAM50A ZNF436 ZNF599 SLC39A6 CDSN ALKBH2 LAPTM4B ONECUT2 KLK15 OSR2 SYNJ1 TMEM259 TMEM120A ILK ADISSP CD69 DNAJC11 TRIR TAF1L THRAP3 ME2 GSDMD ELK3 ZNF292 GPLD1 SETD3 NCLN BAHD1 SMARCA2 PDPK1 CACNG5 LGALS8 KLK4 XIRP1 MCL1 SERINC2 EFHD1 CREB1 PBXIP1 ITPK1 MSI1 SRSF4 USP13 RPRD1A PCGF3 RHBDF2 CTSE ODF1 DEPDC5 PERP RBPJL OR10J1 IL1RN SLA2 RTN1 DNASE2 RPAP2 PTER GSK3A CARD11 SFTPC TRIM21 MRGPRX4 GRIA3 MCF2L CROT CRX TULP1 BFAR TMEM176A STAB2 LRIF1 TYR CNTROB ADCY1 STEAP2 HES6 POFUT2 SRC ADA2 HMG20A SLC26A8 ITSN2 EIF4A3 TOP3A OBI1 WASL M6PR SDF4 KCNK5 RAB2A TCEAL9 GFRA3 RAB4B XAB2 RBSN CDC42EP1 PHYHIPL CDK13 GLT8D2 GP1BA TNK2 UNC79 SPEM2 UBA3 ESRP2 GRK1 TPST1 SLC16A3 TAAR5 CAMK2A GIPC1 SMARCA1 ANKRD31 SOCS3 RIN2 TNFRSF10C PIGM SF3A2 ZNF551 KLRD1 SLC16A5 SHANK1 TGFA SEL1L2 SPTBN2 CARD14 CLMN CTNND1 PADI1 CDC14B NOCT MYBPC3 SERPINB10 CARD10 TSTD2 ZNF747 IL11RA TNK1 OAT DSC3 IL36RN NPTXR ZNF677 CTIF KLK7 LAIR1 PMEL SLC26A3 GPR107 CRYGC ARMC1 ZNF426 PCGF2 HLF PPAN APAF1 BDH2 MST1R ARL2BP PPIP5K2 MKI67 XPR1 TMEM204 GRIN1 PGLYRP1 PSMC6 RBM48 ZBTB35 MRM3 MGAT1 TRIM37 HLA-E HVCN1 NXF3 PHACTR4 MASP2 IRF2BP1 PARD6A HLA-DRB1 SEPHS1 CD200R1 TERF2IP ATP11C USP5 PAN2 PTPRU KIF25 CIRBP RECK SETD2 FBXO11 PRELID3A KRT6B BTRC SECISBP2 EHMT2 TMPO MN1 PHF7 SCRT1 PYGB MTA1 SPON2 KCTD20 HLA-DOA ARSD SYT15 SPATA25 BMI1 DLGAP5 GFRA4 MAP4K1 GCFC2 RUFY3 ERICH1 GALT SYNE2 RAD52 DHRS3 CSRNP3 CCNB1IP1 LMLN HEXB CFTR IQSEC2 EVI2B REEP4 EFCAB5 HNRNPA1 SS18 SLC6A17 NMT1 RFX7 ELOC SH3GLB1 NKTR TMED9 PTCD2 STX16 FBXW2 SNRPD1 LYN AKAP10 XDH TEX10 ZNF669 SLC22A1 PIGC PTPN7 JRKL NFKBIZ FANCF EVPL MGAT3 WEE1 ANKS1B DIAPH3 CD300LB ASCC1 ATP6V0A1 OR2B2 AP1S1 ZNF37A CHCT1 SP4 SNX20 DNAH8 SLC16A11 CHRNA4
